Paper: PMC5659841
Source: Rummagene, which extracts columns of genes from supplementary tables. Genes are given as human symbols even where the study used another organism, and not in the table's order.

Column: v1.xml--ensembl_ID; v1.xml--gene_name
Genes (20): BMF, ITPKB, IL16, PTPN1, ENTPD1, LMO2, CCND2, BCL6, MYBL1, FUT8, ETV6, BLNK, IRAG2, PIM1, DENND3, IRF4, NEK6, SERPINA9, SH3BP5, MME
